Gene lists read by software from the paper's tables and supplementary files (Rummagene). Names were converted to human gene symbols, whatever the organism studied; row order is not kept.

Genes (41): FGFR1, EGFR, TSC1, PTPN11, KEAP1, MYCL, TP53, SOX2, PTEN, RET, KRAS, HRAS, ARFRP1, ATM, ALK, MYC, SMAD4, VEGFA, PRKCI, NRAS, RAF1, MET, CCNE1, CTNNB1, NFE2L2, ERBB2, CHEK2, MLH1, CDH1, APC, BRCA1, BRIP1, RB1, PRKN, STK11, ESR1, FGF10, GNAS, LRP1B, ATR, AKT1
Column: Supplementaryfile1.pdf-0-Unnamed_0

Paper: PMC12727587
